Source: Rummagene, which extracts columns of genes from supplementary tables. Genes are given as human symbols even where the study used another organism, and not in the table's order.

Genes (5): GCKR, GPN1, SAMM50, SPATA31H1, ZNF512
Column: pone.0185490.s004.docx-0-Nearest_gene
Caption: 2D. The list of SNP markers for which p<1.0x10-5 is provided as supplementary information (**S3 Table**)  List of the SNP markers showing p-values less than 1.0x10-5 in patient cases compared to general-population controls in the GWA studies.(DOCX)  Click here for additional data file

Genes (15): ATXN7L1, CDH2, CNGB1, DPYS, FST, GRIN2B, MYOM2, NOTCH4, PCP4, RIBC2, RPH3A, SLC13A2, TCERG1L, TCF4, WWOX
Column: pone.0185490.s008.docx-0-Nearest_gene
Caption: included 10 candidate SNPs for which the p-value was <1x10-4 in our GWA study (**S7 Table**)  List of the SNP markers showing the lowest p-value with p<1.0x10-4 within each candidate locus identified in the GWA studies.(DOCX)  Click here for additional data file

Genes (14): CDKN1A, ENPP1, GCLC, HFE, KLF6, LPIN1, MBOAT7, MTTP, PEMT, PPARA, SLC27A5, SOD2, TM6SF2, TNF
Column: pone.0185490.s006.docx-0-Nearest_Gene; pone.0185490.s006.docx-1-Nearest
Caption: showed significant associations when the cut-off p-value was corrected for multiple testing to p<0.0035 (**S5 Table**)  P-values and odds ratios of the association studies for previously reported NAFLD associated SNPs.(DOCX)  Click here for additional data file

Paper: PMC5791941
